Source: Rummagene, which extracts columns of genes from supplementary tables. Genes are given as human symbols even where the study used another organism, and not in the table's order.

Genes (10): BCL9, FKBP4, HMGB2, MAP3K9, MSX1, PCNA, PIK3R2, S1PR1, SIRT4, SIRT7
Column: MGG3-13-e70074.nxml-TABLE_1-Target

Paper: PMC11831191
